Paper: PMC12867792
Source: Rummagene, which extracts columns of genes from supplementary tables. Genes are given as human symbols even where the study used another organism, and not in the table's order.

Column: fonc-15-1628710.nxml-Table_2-Category
Genes (21): FBXW7, HERC1, HERC2, NEDD4L, OTUD3, OTUD6A, OTUD6B, STUB1, TRIM21, TRIM44, TRIM47, TRIM65, UBR7, UHRF1, USP10, USP13, USP22, USP35, USP37, USP39, USP53

Column: fonc-15-1628710.nxml-Table_2-Name
Genes (8): BAP1, MDM2, OTUB1, OTUD1, UCHL5, USP44, USP7, VHL
